Paper: PMC5005471
Source: Rummagene, which extracts columns of genes from supplementary tables. Genes are given as human symbols even where the study used another organism, and not in the table's order.

Column: bonejointres-05-314.nxml--Gene
Caption: In total, 1675 gene modules were detected for RA PBMC. **Table II**  The top three gene modules identified for rheumatoid arthritis peripheral blood mononuclear cellsHLA-DRB5HLA-DRAKITGRB7CD63HLA-DQA2HLA-DQB1PIK3R1CRKLCD4CD3EMAP4K5VAV3IL1R1PTPN22EGFRNRG1ITGA5ZFP36L1PTPREGRB2MAPK14
Genes (22): HLA-DQA2 IL1R1 HLA-DRB5 ITGA5 PTPRE GRB2 CD4 GRB7 CD3E VAV3 HLA-DQB1 PIK3R1 MAP4K5 NRG1 ZFP36L1 CRKL KIT HLA-DRA EGFR MAPK14 CD63 PTPN22
